Source: Rummagene, which extracts columns of genes from supplementary tables. Genes are given as human symbols even where the study used another organism, and not in the table's order.

Genes (6): AKR1C3 ANGPTL7 CDKN1A IL6 NOX4 VLDLR
Column: ijgm-15-2979.nxml--Gene
Caption: (VLDLR) (Figure 3A). The relevant information of these screened ferroptosis-related genes is elaborated in **Table 1**  DE-FRGs of Coronary Artery AtherosclerosisIL6ANGPTL7CDKN1AAKR1C3NOX4VLDLR

Paper: PMC8932925
